Paper: PMC8578102
Source: Rummagene, which extracts columns of genes from supplementary tables. Genes are given as human symbols even where the study used another organism, and not in the table's order.

Column: 10557_2020_Article_7116.nxml--Gene
Caption: vascular smooth muscle cells (VSMCs) and genes involved in the TGF-β pathway [57]. Table **1**  Genetic defects causing aortic aneurysms in humanFBN1BGNEFEMP2TGFBR1TGFBR2SMAD3TGFB2TGFB3SMAD2SMAD4SMAD6SKI
Genes (12): SMAD2 EFEMP2 FBN1 TGFB2 SMAD3 TGFBR1 BGN TGFBR2 SKI TGFB3 SMAD4 SMAD6
